Paper: PMC7367682
Gene lists read by software from the paper's tables and supplementary files (Rummagene). Names were converted to human gene symbols, whatever the organism studied; row order is not kept.

Column: elife-57495-fig5-data3.xlsx-UpstreamRegulators-Figure_5_-_Source_Data_3
Caption: proteins annotated. Red lines: significance cutoffs (adjusted p value < 0.01, |Fold change| > 1.**3**)  Ingenuity pathway analysis of differentially regulated proteins in AF subsets.Sheet 1: Description of the column headers. Sheet 2: Overlap of differentially regulated proteins with IPA canonical pathways based on input list of 351 proteins with adj. p val <0.01 and fold change > |1.3|. Sheet 3: Upstream regulators identified by IPA based on input list of 351 differentially regulated proteins with adj. p val <0.01 and fold change > |1.3|
Genes (289): PSMA1, EDN1, MAT1A, FLI1, FOXO1, LONP1, MBD4, WT1, UPF3B, NR4A3, RPN2, MTOR, NUP107, TLE3, CYP2E1, TERF2, RRP1B, GPR34, ZC3H10, KDM8, PLOD1, PRNP, MED30, CD24, MCM7, NRF1, HMGA1, ING1, RECQL5, PSEN2, FN1, AGA, KRAS, MITF, SFPQ, KLF15, PAX5, FOS, RPS15, ORC2, KAT6B, ORC1, RNASEH2A, MYCBP2, PHF12, PPARGC1B, PRDM4, MCU, FBXW7, GNRH2, SPIB, NUBPL, MYCN, LCK, MCM4, SLC9A1, NGF, PPARA, MIGA2, TCOF1, HMOX1, MAPT, REXO4, PHF5A, E2F4, MBD2, DRAM1, TRPC4AP, IL15, PPP3CA, ICMT, NFKBIA, ESR1, SCGB3A2, SMARCE1, IL4, NR1I3, LRRC4, NRAS, NSUN6, PRKCI, PTTG1, MCM3, CST5, CD40LG, IKZF1, KDM5A, ORC3, KITLG, ATG7, GRN, CD38, STOML2, PSEN1, TTL, CDK9, RAB1B, KLF3, ESRRA, STAT4, NRIP1, GADD45GIP1, CD28, SERTAD2, ARNT, CYP1A1, MYCL, RICTOR, INSR, NRG1, DPH5, HOXA10, FOLR1, CBFB, BNIP3L, PITX2, KDM1A, EBF1, CSF2, IKBKG, AFF4, HDAC5, HSP90B1, RCE1, ERMN, SP1, MYC, RBL2, MCM2, SAFB2, SATB1, UCHL1, SHC1, CDKN1A, ATF4, ZFHX3, UCP1, GTF2H4, NUPR1, AMPH, ACOX1, THAP1, KAT5, HNF1A, EIF2AK3, TP53, TFDP2, TRRAP, DDIT3, HRAS, MTBP, MYCBP, DPH2, PAX3, LMNB1, PNPLA2, TCL1A, ALKBH5, LDHB, HK2, AP3B1, PPARG, GCK, NOL3, PLA2R1, IGF1R, TP63, USP22, ERG, HSPA5, FUS, REEP5, FOXP3, EPO, ORC4, AFG3L2, EIF3M, VEGFA, IKBKB, CIP2A, CLPP, ONECUT1, ADORA2A, APPL1, FOXM1, TFAM, MRE11, PLIN1, GNMT, SYP, H2AX, PTP4A1, PKM, TRAP1, XBP1, ACOT8, PHF6, MMP3, FOXO3, NUP133, SIN3B, NRG2, STUB1, TGFB1, MKNK1, RASSF10, VTI1B, ADRA1D, CTU1, E2F1, SRSF2, STK11, CUL4B, IREB2, DYSF, TCF7L2, IL13, EFNA2, SMARCC2, CDC42BPB, FHIT, HTT, LLGL2, IL3, BID, NOS2, NR1H3, ERN1, BDNF, HELLS, LSM10, H2BC21, SMARCB1, CYB5R4, RHO, FLT1, PPARGC1A, APP, NR4A1, CDKN2A, EGFR, ATP6V1B1, FMR1, PLIN5, H1-6, ABCA12, MAX, MAFF, LAMTOR2, BAX, PDE1A, PTEN, OMA1, M6PR, QKI, PPARD, GAST, OPRL1, TFEB, AREG, DNAJC5, YY1, MAP4K4, ADARB1, LMNA, RCC1, DNAJC24, MMP12, TSG101, KCNJ11, RAPGEF1, SMYD1, ATP5F1A, RB1, NFE2L2, HEXIM1, ABCC8, PRL, SRSF1, RTN4, DGKD, SREBF1, BLOC1S6, HNF4A, NME1, CHUK, SAG, PTP4A3, OGA
